Paper: PMC6301777 (part 4 of 4)
Source: Rummagene, which extracts columns of genes from supplementary tables. Genes are given as human symbols even where the study used another organism, and not in the table's order.

Column: pone.0208915.s006.xlsx-lists_to_table-Pan-T
Genes (2123): AAK1 ABCA2 ABCC1 ABCC10 ABCF1 ABCG1 ABCG4 ABHD14A ABHD14B ABHD15 ABHD16A ABHD17B ABHD4 ABI1 ABI3 ABL1 ABL2 ABLIM1 ABRAXAS1 ABT1 ABTB1 ABTB2 ABTB3 ACACA ACER3 ACOT7 ACOT8 ACOXL ACP5 ACSF3 ACSL1 ACSL6 ACSM6 ACSS2 ADAM23 ADAMTS12 ADAP1 ADAP2 ADAR ADARB1 ADARB2 ADCY3 ADCY9 ADD1 ADD3 ADGRG1 ADGRG5 ADGRG6 ADGRG7 ADM2 ADORA2A ADPRH ADSL ADTRP AEN AFAP1 AFF2 AFG2A AGAP3 AGMAT AGPAT1 AGRP AHCYL1 AHCYL2 AHDC1 AHI1 AHNAK AHRR AHSP AIFM2 AIP AJAP1 AK8 AKAP11 AKAP13 AKNAD1 AKR1B1 ALDH1A2 ALDH1L1 ALDH3A1 ALDH3B1 ALDOA ALKBH3 ALOX15 ALOX5AP ALPK1 ALPK2 AMOTL1 AMPD2 ANAPC13 ANAPC16 ANGPT4 ANK1 ANKFY1 ANKH ANKRD11 ANKRD27 ANKRD34A ANKRD42 ANKRD55 ANO9 ANTXR2 ANXA5 ANXA6 AOAH AP2A2 AP3M2 AP4M1 APBA1 APBA2 APBB1 APLP2 APOBEC2 APOBEC4 APOL1 APOLD1 ARHGAP25 ARHGAP26 ARHGAP35 ARHGAP45 ARHGDIB ARHGEF1 ARHGEF3 ARHGEF39 ARHGEF7 ARID1B ARID3A ARID5B ARL5C ARMC2 ARMC5 ARMH1 ARPC2 ARPC5 ARPP21 ARSB ARSG ARVCF ASB1 ASB2 ASCC1 ASPH ASPSCR1 ATF5 ATF6 ATG10 ATG14 ATG7 ATN1 ATP10D ATP11A ATP1B1 ATP2A2 ATP5F1D ATP5MG ATP6V0D1 ATP6V0E2 ATP6V1C1 ATP6V1H ATP8B1 ATP8B2 ATPAF1 ATXN1 ATXN7 ATXN7L1 AUTS2 AVP AXIN2 AXL B3GALT4 B3GNT3 B3GNT6 B4GALNT3 B4GALT1 B4GALT4 BABAM2 BAG3 BAG6 BAHD1 BAIAP2 BAK1 BANK1 BATF2 BATF3 BAZ2A BBC3 BCAP31 BCAR3 BCAS4 BCAT1 BCKDK BCL11A BCL11B BCL2 BCL2L14 BCL2L2 BCL6 BCL7A BCL9 BEST4 BGLAP BIN2 BIN3 BIRC2 BMAL2 BMI1 BMP1 BNIP5 BRD9 BSCL2 BST2 BTBD19 BTBD3 BTBD7 BTBD9 BTG3 BUB3 BZW2 C10orf105 C11orf21 C12orf57 C1QL4 C1QTNF2 C1orf174 C1orf21 C2CD2 C2CD4D C2CD5 C2orf76 C3orf18 C3orf52 C3orf62 C6orf47 C7orf25 C9orf50 CAB39 CABLES1 CACHD1 CACNA1C CACNA1I CACUL1 CALCOCO2 CALD1 CAMK1G CAMK2D CAMSAP1 CAMTA1 CAMTA2 CAPN1 CAPN12 CAPN3 CAPN7 CAPZA2 CAPZB CARD11 CASC3 CASP1 CASQ2 CATSPERB CATSPERQ CAVIN1 CBL CBLL1 CBX2 CBX4 CBX7 CC2D1B CC2D2A CCDC122 CCDC137 CCDC146 CCDC167 CCDC17 CCDC57 CCDC6 CCDC62 CCDC82 CCDC83 CCDC88C CCL18 CCL20 CCL27 CCND3 CCNDBP1 CCNG2 CCR4 CCR6 CCR7 CCR8 CCR9 CCRL2 CCSAP CD19 CD2 CD200 CD22 CD226 CD244 CD247 CD27 CD28 CD300A CD300LB CD34 CD38 CD4 CD40LG CD44 CD47 CD5 CD58 CD5L CD6 CD72 CD82 CD8A CD96 CDC14A CDC37 CDC42BPB CDC42EP1 CDC42EP3 CDH22 CDH23 CDK12 CDK17 CDK2 CDK5 CDK6 CDKAL1 CDKN1A CDKN1C CDPF1 CDR2 CELF2 CENPF CENPM CENPT CENPW CEP112 CEP63 CEP76 CERS5 CERS6 CFAP43 CFAP73 CFAP97 CHCHD6 CHD2 CHD3 CHD7 CHFR CHI3L2 CHLSN CHMP4B CHMP7 CHN2 CHRM3 CHRNA3 CHRNB3 CHRNE CHST11 CHST12 CHSY1 CIAO1 CIB3 CIITA CILP CILP2 CIROZ CIT CLC CLCF1 CLDN1 CLDN2 CLDND2 CLEC16A CLEC3B CLIP2 CLIP4 CLMP CLNK CLOCK CLTC CLYBL CMIP CMSS1 CNIH2 CNIH3 CNIH4 CNKSR3 CNNM3 CNPPD1 CNR2 CNTF COA8 COG4 COL17A1 COL18A1 COL19A1 COL23A1 COL5A1 COL5A2 COL9A2 COMMD7 CORO1B COX10 COX18 CPM CPNE4 CPNE5 CPT1A CPTP CRACR2B CREB3L4 CREBBP CREG2 CRTC3 CRYBB1 CRYL1 CSDE1 CSF3R CSGALNACT1 CTDSP1 CTDSPL CTF1 CTLA4 CTNNBIP1 CTSB CTSD CTSL CTTN CUBN CUL3 CUL9 CUX1 CUX2 CWF19L1 CXCR6 CXXC5 CYBC1 CYFIP2 CYLD CYP2S1 CYP46A1 CYRIA CYSTM1 CYTH3 CYTIP DAB2IP DALRD3 DAZAP2 DBH DBNDD1 DBNDD2 DCBLD2 DCHS1 DCHS2 DCP2 DCST2 DCTN1 DDAH2 DDIT4 DDOST DDR1 DDX19B DDX42 DEFB129 DENND11 DENND1C DENND5A DEPDC1B DESI2 DGAT2 DGKA DGKD DGKZ DGLUCY DHRS3 DHRS7 DHX15 DHX34 DHX36 DHX58 DHX8 DHX9 DIP2A DIP2B DIP2C DIPK1A DIPK2B DIS3L DLC1 DLG5 DLGAP2 DLGAP4 DLL4 DMTN DNAAF5 DNAH1 DNAH10 DNAI2 DNAI4 DNAI7 DNAJB14 DNMT1 DNMT3A DOCK10 DOCK9 DOHH DOT1L DPF2 DPF3 DPP4 DRAM1 DRAXIN DRC4 DSCC1 DSE DTNBP1 DTX3L DTX4 DUSP16 DUSP5 DUSP6 DUT DYM DYNC1LI1 DYRK2 E2F2 ECE1 ECHDC2 EDAR EDARADD EEFSEC EEIG1 EFHD2 EFNA5 EFR3A EGLN2 EGLN3 EGR1 EGR2 EHD1 EHMT1 EIF2AK2 EIF2B3 EIF4G1 EIPR1 ELFN1 ELK3 ELOVL5 ELOVL6 ELP3 EML4 ENAM ENTHD1 ENTPD1 ENTPD4 EOGT EOMES EP400 EPGN EPHB3 EPHB6 EPHX4 EPOP EPS15 ERCC4 ERGIC1 ERI2 ERO1B ERVFRD-1 ESD ESPN ESR1 ESYT2 ETFB ETFRF1 ETS1 ETV6 EVPLL EXD3 EXOC2 EXOC3 EXOC4 EXOC6B EXOC8 EXOSC4 EYA3 EZH1 EZR F2 F2R F2RL1 F2RL3 F5 FAAP20 FABP5 FADS1 FAIM FAM107B FAM114A1 FAM117B FAM124B FAM167A FAM171A1 FAM178B FAM184A FAM53B FANCA FANCE FASN FASTKD3 FASTKD4 FASTKD5 FAXDC2 FBH1 FBLIM1 FBLN5 FBLN7 FBP1 FBRSL1 FBXL14 FBXL16 FBXL17 FBXL18 FBXL5 FBXL6 FBXO10 FBXO11 FBXO16 FBXO21 FBXO32 FBXO36 FBXO47 FBXO6 FBXW8 FCGRT FGD2 FGF11 FGFBP2 FGFR1 FGGY FGR FHIT FHL3 FHOD1 FILIP1L FITM1 FKBP1A FKBP5 FKBPL FLOT1 FLT1 FLT3LG FMN1 FMNL1 FMNL3 FNDC9 FNTB FOLR2 FOSL2 FOXK1 FOXK2 FOXN2 FOXN3 FOXP1 FRMD4A FRYL FUT7 FUZ FXR2 FXYD7 FYB1 FYCO1 FYN FZD1 G6PD GAB2 GABRD GAK GAL GALM GALNS GALNT18 GALNT2 GALNT5 GALNT6 GALR2 GALT GAPVD1 GAS7 GATA3 GATAD2B GATD3 GDF10 GEMIN7 GET1 GFI1 GFOD1 GFRA3 GGA1 GGH GGT1 GHITM GIMAP1 GIMAP5 GIMAP7 GIMAP8 GIPC1 GJB6 GJC1 GLB1L2 GLCCI1 GLIS3 GLT1D1 GLUL GMPR2 GNAQ GNG3 GNG8 GNPDA1 GNPNAT1 GOLGA3 GOLGA7 GOLIM4 GP5 GPC1 GPD1 GPD1L GPR107 GPR157 GPR15LG GPR17 GPR183 GPRIN3 GPSM3 GPX2 GPX4 GRAMD2B GRAMD4 GRB10 GRIN3A GRIP2 GRK4 GRK5 GRK6 GRM2 GRN GRPEL2 GSAP GSDMA GSG1 GSG1L GSK3A GSTM4 GTF2F2 GTF2H3 GTF2IRD1 GTF3C5 GUCY2D GYPC H1-1 H2AZ2 H3-3B HADHA HAGHL HBS1L HCAR1 HCFC1 HDAC3 HDAC4 HDAC5 HDAC7 HDGFL3 HEATR4 HECA HECW2 HELQ HELZ HELZ2 HEMK1 HERC1 HERPUD1 HES1 HFE HFM1 HGSNAT HHLA2 HID1 HIPK1 HIPK2 HIVEP2 HIVEP3 HLA-DMB HLA-DOA HLA-DPA1 HLA-DPB1 HLA-DRA HLA-E HLCS HLTF HM13 HMCES HMGN1 HMGN3 HMGXB4 HNRNPLL HOOK1 HOPX HORMAD2 HOXB7 HPCAL1 HRH2 HROB HS3ST3B1 HSD11B1 HSF2 HSH2D HSPA4 HSPA9 HSPG2 HTR6 HVCN1 HYKK ICAM1 ICAM3 ICE2 ICOS IDH3A IFFO2 IFI30 IFRD1 IFT122 IFT140 IFT88 IFTAP IGDCC4 IGF1R IGF2R IGFBP5 IGFL2 IGSF11 IKBKB IKBKG IKZF1 IKZF3 IL10 IL15RA IL16 IL18RAP IL19 IL1R2 IL1RAP IL21 IL21R IL23A IL24 IL27 IL27RA IL36B IL36G IL37 IL6R IL6ST IL7R ILDR1 ILDR2 IMMP2L IMMT INCA1 INPP1 INPP4B INPP5A INPP5B INPP5D INPP5E INPP5F INTS1 INTS6 IP6K1 IPCEF1 IQCE IQCN IQGAP2 IQSEC1 IRAK3 IRAK4 IRF2BPL IRF4 IRF5 IRF7 IRS1 ITGA11 ITGA2 ITGA4 ITGA6 ITGAM ITGAX ITGB1BP1 ITGB2 ITGB6 ITGB7 ITGBL1 ITM2C ITPA ITPK1 ITPKB ITPR3 ITPRIPL1 ITSN2 IVD JAG2 JARID2 JAZF1 JCAD JDP2 JMJD1C JMJD6 JPH2 JUP KALRN KANSL1L KAT6A KAT6B KAT7 KCNG3 KCNH2 KCNJ1 KCNJ10 KCNJ15 KCNJ5 KCNK12 KCNK15 KCNK3 KCNN3 KCNQ1 KCTD10 KCTD2 KCTD21 KCTD5 KDM2B KEAP1 KIAA0319L KIAA0513 KIAA0930 KIAA1217 KIAA1671 KIDINS220 KIF1B KIF21A KIF21B KIF26B KIF6 KIFC3 KIRREL1 KISS1R KLF16 KLHDC8A KLHDC9 KLHL17 KLHL2 KLHL21 KLHL23 KLHL25 KLHL29 KLHL42 KLK1 KLLN KLRG1 KMT2C KMT2E KMT5B KPTN KRAS KRT1 KRT18 KRT8 LACC1 LAGE3 LAMB1 LAMB2 LARP1 LASP1 LAT LATS2 LBH LBR LCK LDAH LDB1 LDB3 LDLRAD1 LDLRAD4 LEF1 LETM1 LFNG LGALS12 LGALS14 LGALS3 LGALS3BP LGALS8 LGMN LIF LIMD1 LIMK1 LIMK2 LIMS2 LIN28A LINS1 LIPC LIPT1 LMAN1 LMF1 LMNTD2 LMO4 LMO7 LMTK2 LONP1 LPAR5 LPAR6 LPCAT1 LPP LRCH1 LRFN3 LRP4 LRP6 LRRC28 LRRC43 LRRC73 LRRC75B LRRC8B LRRN3 LSM11 LSMEM1 LST1 LTB LTBP3 LTC4S LTK LTO1 LUC7L2 LY6G5C LY6G6C LY86 LY96 LYL1 LYPD3 LYRM9 LZTFL1 MACF1 MAD1L1 MAEA MAF MAG MAGI1 MAL MALT1 MAML2 MAN1A1 MAN1B1 MAN1C1 MANBAL MAP1A MAP1LC3B2 MAP3K1 MAP3K20 MAP3K4 MAP3K5 MAP3K8 MAP4K4 MAP7 MAPKAP1 MAPKAPK2 MAPRE2 MARK3 MATK MATR3 MBD4 MBNL1 MCF2L MCFD2 MCHR1 MCM7 MCMDC2 MCPH1 MCRIP1 MCTP2 MCUB MED1 MED10 MED14 MED20 MEF2D MEGF11 MEGF6 MELTF MEOX1 METAP1 METTL17 MFGE8 MFHAS1 MGARP MGAT1 MGAT4A MGAT5 MGAT5B MGLL MGMT MGP MIA MIA2 MICAL2 MICOS10 MIER1 MINDY1 MINK1 MINPP1 MLC1 MLLT10 MLLT6 MLXIP MMAA MMADHC MMP9 MMRN2 MMS19 MNAT1 MNDA MNMIP1 MOB4 MOGAT3 MOSMO MOSPD3 MPG MPIG6B MPRIP MRC2 MREG MRM1 MRPL18 MRPL34 MRPL52 MRPS18C MRTFB MRTO4 MSANTD1 MSC MSH5 MSI1 MSI2 MSL3 MSMO1 MSRA MSRB2 MT2A MTCL1 MTHFD1L MTHFR MTIF2 MTMR11 MTRR MTSS1 MTUS1 MUC12 MUC17 MUC4 MVB12A MVB12B MX1 MXRA7 MYCN MYH10 MYLK3 MYO15B MYO1C MYO1D MYO1F MYO3B MYOM2 MZF1 N4BP2 N4BP2L1 N4BP3 NAA16 NAB2 NADK NADK2 NAGS NBN NCALD NCAPD3 NCAPG2 NCAPH2 NCK1 NCK2 NCOA2 NCOA5 NCOR2 NCR2 NDE1 NDFIP2 NDRG2 NDUFAF3 NDUFS5 NECAP2 NEDD1 NEK7 NEMP2 NEURL4 NFATC1 NFATC3 NFATC4 NFIA NFIC NFKB1 NHERF2 NINJ2 NIPAL3 NKD1 NKG7 NME5 NME7 NME9 NMRK1 NOL10 NOL9 NOLC1 NOP14 NOS1AP NOS3 NOSIP NOTCH4 NPAS2 NR1H3 NR2F6 NR4A3 NRDC NRROS NRXN2 NSD3 NSMAF NSMCE1 NSMCE2 NSMF NT5DC2 NT5DC3 NTN1 NUBP1 NUDC NUDT4 NUDT4B NUP210 NUP43 OCEL1 OCIAD2 ODF2L OGFR OGFRL1 OLFM2 OPN3 OPRM1 OR4D11 OR5AU1 OR6X1 OSBPL5 OTULIN OXLD1 OXNAD1 P2RY1 P2RY11 P2RY6 P4HA3 PACC1 PACS1 PAGE2B PALD1 PALLD PAM PANK4 PANX2 PARD3 PARD3B PARP12 PARP14 PARVA PARVB PARVG PASK PATE3 PAX7 PBX2 PCBP3 PCBP4 PCCA PCCB PCGF3 PCID2 PCNX1 PCNX2 PCSK7 PDCD1 PDE2A PDE4A PDE4D PDE4DIP PDE6A PDE6G PDE7B PDE8B PDGFD PDGFRB PDS5B PDXK PDXP PEAK3 PEBP4 PECR PEDS1 PEDS1-UBE2V1 PELI2 PER2 PEX2 PEX6 PFDN1 PFKFB3 PFN4 PGBD2 PHACTR2 PHB1 PHEX PHF12 PHF19 PHF20L1 PHLDA2 PHTF1 PHYHD1 PIEZO1 PIGQ PIGR PIGV PIK3AP1 PIK3CD PIK3R3 PIM2 PIP4K2A PIP5K1C PITHD1 PITPNC1 PITPNM2 PITPNM3 PKM PKN1 PLAAT3 PLAC8 PLAGL1 PLAT PLB1 PLCG2 PLCL1 PLEC PLEK PLEKHA1 PLEKHA2 PLEKHA6 PLEKHA7 PLEKHB1 PLEKHF1 PLEKHG3 PLEKHG5 PLEKHG7 PLEKHN1 PLEKHO2 PLK3 PLPP1 PLSCR3 PLXDC1 PLXNA2 PLXND1 PMCH PMEL PNKD PNLDC1 POFUT3 POLE POLE4 POLR1A POLR3GL POMT1 PON2 POP4 PPAN-P2RY11 PPCDC PPIF PPM1F PPM1H PPP1R3E PPP2R5C PPP3CA PPP3CC PPP4R3A PPP6C PPT2 PRAM1 PRDM11 PRKAR1B PRKAR2A PRKCA PRKCB PRKCE PRKCH PRKCI PRKCZ PRKD3 PRKDC PRMT8 PROCR PRPF8 PRPSAP1 PRR5 PRR5-ARHGAP8 PRRC2B PRRT1 PSEN2 PSMB4 PSMB9 PSMG2 PSMG4 PSTPIP1 PTCRA PTDSS1 PTGDR2 PTGES PTGFRN PTHLH PTK7 PTMS PTP4A1 PTP4A2 PTPMT1 PTPN22 PTPN6 PTPRCAP PTPRJ PTPRK PTPRN2 PTPRO PTPRU PTS PTTG1IP PUM1 PURA PUS7 PUS7L PWWP2B PYGM PYY QDPR R3HCC1 R3HCC1L RAB11FIP1 RAB11FIP4 RAB19 RAB27A RAB35 RAB37 RAB43 RAB4B RAB7A RAB8B RABIF RACGAP1 RAD51B RAD51D RAF1 RAG2 RALGPS2 RAP1A RAP1GAP2 RAPGEF3 RARA RARG RASA3 RASAL1 RASGRP1 RASSF1 RASSF3 RASSF5 RB1 RB1CC1 RBKS RBM38 RBM47 RBM5 RBMS1 RCAN3 RCSD1 REC8 RECQL5 RELL2 REM2 RERE RETNLB RETREG1 RGCC RGL1 RGS10 RGS12 RGS3 RGS9 RHBDD1 RHBDD2 RHBDF2 RHBDL3 RHNO1 RHOBTB1 RHOQ RHOT2 RHOU RHPN1 RIIAD1 RIN1 RIN3 RINL RIOX1 RIPK2 RIPOR2 RLBP1 RLF RLN3 RMP64 RNASE1 RNASE2 RNASEH2B RNASET2 RNF112 RNF138 RNF149 RNF157 RNF168 RNF214 RNF24 RNF39 RNF8 RNLS ROBO4 ROR1 RORA RORC RPA3 RPH3AL RPS18 RPS6KA1 RPS6KA2 RPTOR RRAGD RREB1 RRM2 RSF1 RSPH1 RSPH14 RTKN2 RTN4RL1 RUFY3 RUNDC3A RUNX3 RXRB S100B SAMD14 SAMD4A SARAF SARDH SASH1 SBF2 SBNO2 SCAF4 SCARB1 SCIMP SCLY SCML4 SCOC SCRN1 SCRN2 SCYL1 SDC3 SDCCAG8 SDF4 SDK1 SEC13 SEC14L2 SEC24C SEC62 SECTM1 SEL1L3 SELENOI SELENOW SEMA4A SEMA4B SEMA4C SEMA4D SEMA6A SEMA7A SENP5 SENP7 SERGEF SERINC5 SERPINB1 SERPINB6 SERPINE2 SERTAD2 SESN1 SETD1B SETD3 SETDB2 SETMAR SF1 SFMBT1 SFXN1 SFXN5 SGK1 SGMS1 SGMS2 SGPP1 SGSH SH2B3 SH2D3A SH2D3C SH2D4A SH2D7 SH3BP5 SH3GL1 SH3PXD2A SH3RF1 SHBG SHC2 SHROOM3 SIAH2 SIK3 SIPA1 SIPA1L3 SIRAL2 SIRT5 SIT1 SKA2 SKI SKIL SKP1 SLA SLAMF1 SLAMF7 SLC11A2 SLC15A3 SLC16A11 SLC16A3 SLC16A4 SLC16A5 SLC17A9 SLC18A2 SLC20A2 SLC22A23 SLC24A4 SLC25A13 SLC25A17 SLC25A25 SLC25A26 SLC25A3 SLC26A11 SLC27A1 SLC27A3 SLC29A1 SLC2A6 SLC35A2 SLC35A3 SLC35B3 SLC35D2 SLC35D4 SLC35E4 SLC35F3 SLC35H1 SLC37A4 SLC38A10 SLC39A1 SLC39A11 SLC39A14 SLC40A1 SLC41A1 SLC47A1 SLC4A2 SLC4A4 SLC4A8 SLC52A1 SLC67A1 SLC6A20 SLC6A6 SLC6A7 SLC7A7 SLC7A8 SLC8A2 SLC9A1 SLC9A8 SLCO3A1 SLFN5 SMAD3 SMAD4 SMAD5 SMAD6 SMARCA4 SMARCB1 SMARCD3 SMG6 SMIM14 SMIM19 SMTN SMURF1 SMURF2 SMYD1 SNCG SND1 SNN SNU13 SNUPN SNX10 SNX18 SNX21 SNX29 SNX31 SNX8 SNX9 SOAT1 SOAT2 SOCS2 SOCS3 SOD1 SOD2 SORBS3 SORL1 SOX8 SP3 SP4 SPAG1 SPAG7 SPATA13 SPATA21 SPATA32 SPATC1 SPATS2L SPG7 SPICE1 SPIDR SPINK2 SPIRE2 SPOCK2 SPON1 SPRY4 SPSB1 SPTBN1 SQSTM1 SREBF1 SRGAP3 SRPK2 SSH1 SSH2 SSH3 ST3GAL1 ST3GAL3 ST6GAL1 ST6GALNAC1 ST6GALNAC3 ST8SIA1 ST8SIA6 STAG2 STARD3 STAT1 STAT5B STIM1 STIM2 STIMATE STK10 STK24 STMN1 STOML1 STOX1 STOX2 STRA6 STX16 STX18 STX1A SUN1 SUSD1 SUSD4 SUSD6 SVIL SVOPL SYNDIG1 SYNE1 SYNGAP1 SYNJ2 SYNPO SYNPO2L SYP SYT11 SYT12 SYT16 TAB1 TAC3 TADA2B TAF4 TAF8 TAGLN2 TAL1 TAMALIN TANGO2 TAP2 TAS1R3 TATDN2 TBC1D1 TBC1D20 TBC1D22A TBC1D4 TBK1 TBX1 TBX21 TBX4 TBXA2R TCAF1 TCF12 TCF20 TCF25 TCF7 TCF7L2 TCP11 TDRD12 TENT4B TERT TES TESC TESPA1 TEX19 TEX264 TEX55 TFAP2E TFDP1 TFEB TG TGFB3 TGFBI TGFBR2 TGFBR3 TGIF2 THADA THAP11 THAP4 THBS1 THEM4 THUMPD3 TIA1 TIAM2 TICAM1 TIE1 TIMELESS TJP2 TLE6 TLL2 TLR5 TLX1 TM4SF5 TM7SF2 TMBIM1 TMBIM6 TMC6 TMC8 TMCO4 TMEM127 TMEM131L TMEM132C TMEM144 TMEM150A TMEM150B TMEM169 TMEM177 TMEM187 TMEM204 TMEM234 TMEM245 TMEM250 TMEM26 TMEM42 TMEM62 TMEM80 TMEM9B TMPRSS13 TMT1A TNC TNFAIP8 TNFRSF13B TNFRSF19 TNFRSF1A TNFRSF1B TNFRSF21 TNFRSF25 TNFRSF4 TNFRSF8 TNFSF11 TNIK TNIP3 TNNI2 TNNT3 TNR TNRC6A TNRC6B TNS4 TOLLIP TOM1L2 TOP1 TOP1MT TOX TOX2 TP53I11 TPD52 TPD52L1 TPI1 TPK1 TPP1 TPRG1 TPST1 TPST2 TRABD2A TRAF3 TRAF5 TRAK1 TRAPPC12 TRAPPC9 TRARG1 TRAT1 TREML2 TRERF1 TRIM15 TRIM2 TRIM26 TRIM39 TRIM40 TRIM52 TRIO TRIP13 TRIP4 TRIT1 TRMO TRPM2 TRPV2 TRRAP TSGA10 TSHR TSHZ2 TSKU TSPAN1 TSPAN18 TSPAN2 TSPAN32 TSPAN5 TSPYL1 TSPYL5 TTBK1 TTC23 TTC39B TTC39C TTC7A TTC9 TTF2 TTLL11 TTYH2 TTYH3 TUBGCP2 TUT4 TUT7 TVP23A TXLNA TXNDC15 TYROBP UAP1L1 UBAC2 UBALD1 UBE2H UBE2Q2 UBE2V1 UBE3A UBE4B UBIAD1 UBOX5 UBP1 UBQLN1 UBR4 UBXN7 UCKL1 UHRF1 ULK2 UMODL1 UNC119 UNC13A UNK UNKL USP10 USP12 USP19 USP22 USP24 USP35 USP36 USP44 UTP25 UVSSA UXS1 VAC14 VAV1 VGLL4 VHL VIPR2 VMP1 VOPP1 VPS13A VPS13B VPS13D VPS26B VPS26C VPS37B VPS39 VPS52 VPS53 VPS8 VPS9D1 VSIR VWA5B1 WASF2 WBP1L WDR1 WDR25 WDR27 WDR37 WDR48 WDR7 WDR81 WDR82 WDR83 WDR90 WDSUB1 WHR1 WIPF1 WIZ WNK1 WNK2 WNT10B WNT7A WSB2 WWOX WWP1 WWTR1 XIRP1 XKR6 XPA XPO6 XXYLT1 XYLT1 YLPM1 YPEL5 YWHAH ZACN ZBTB22 ZBTB24 ZBTB38 ZBTB43 ZBTB7A ZBTB7B ZC3H3 ZC3H4 ZC3H8 ZC3HAV1 ZC3HAV1L ZCCHC14 ZDHHC18 ZDHHC21 ZDHHC7 ZEB1 ZFAND3 ZFAT ZFP36L2 ZFP41 ZFPM1 ZFPM2 ZHX1 ZMAT3 ZMIZ1 ZMYND10 ZNF22 ZNF275 ZNF296 ZNF354B ZNF385A ZNF408 ZNF410 ZNF428 ZNF446 ZNF48 ZNF511 ZNF516 ZNF562 ZNF589 ZNF609 ZNF618 ZNF629 ZNF652 ZNF660 ZNF69 ZNF70 ZNF704 ZNF710 ZNF787 ZNF792 ZNF827 ZNF853 ZNF862 ZSCAN12 ZSCAN25 ZSCAN5A
